Gene lists read by software from the paper's tables and supplementary files (Rummagene). Names were converted to human gene symbols, whatever the organism studied; row order is not kept.

Genes (44): ARHGAP1, LAMB2, TMT1A, TRAK1, LRRFIP1, PALLD, AKAP13, TXNIP, CALHM2, MAP4, SFXN3, IQGAP1, LGALS1, CD44, LAMP1, EMP1, MACF1, IL13RA1, IL6ST, PXN, TSC22D3, CAVIN1, S100A6, ANXA4, CAST, PIEZO1, TMBIM6, SNX1, NBPF12, LEPROT, MYOF, RBM5, PDLIM2, SPTAN1, SRSF5, ZFP36L2, IKBKB, GOLGB1, TACC1, LRP10, MVP, CBX7, ANXA11, ARL6IP5
Column: zbc5404.nxml--Gene_symbol
Caption: connect with only either DYSF or AHNAK. The remaining 32 genes are highlighted in **Table 3**  Results of reverse-engineering analysis common to both AHNAK and the Dysferlin geneFor all probes we selected the top 1,000 MI; we merged the MI for both ANHAK probes and then we considered only the highest MI (when two probes represent the same transcript). Then we considered the intersection of two sets (AHNAK plus DYSF) thus obtaining the shared genes. In the case of multiple probes, the highest MI was only consideredA2MBCL6CD93CD97CDH5COL8A2CRISPLD2EHD2F13A1FAM26BFCGRTFGL2GIMAP6GRNGSNKCTD12MXRA8LRP1MSNPDLIM2PEA15PECAM1PLXND1PTRFRHOBSASH1STAB1TLR5TNFSF12TNFSF13TNS1VCAN

Genes (39): S100A10, TXNIP, ADD1, KLC1, MYH9, JAK1, KLF2, TGFBR2, CD99, CAPN2, KLF6, VIM, AHNAK, S100A4, GSN, IQGAP1, MYOF, CD44, ANXA2, ANXA1, FYCO1, FLNA, EFCAB14, STAT6, SYNE3, LMNA, WBP1L, MACF1, PLEC, MCL1, CAST, CTDSP1, CTDSP2, CRIP1, TMEM43, NOTCH2, TMBIM1, EMP3, FLNB
Column: zbc5404.nxml--Gene_Symbol

Genes (31): RHOB, FGL2, TNS1, CAVIN1, PDLIM2, TNFSF13, MSN, KCTD12, FCGRT, GSN, PEA15, PLXND1, CRISPLD2, MXRA8, SASH1, A2M, BCL6, GIMAP6, TLR5, PECAM1, CALHM2, GRN, TNFSF12, CDH5, CD93, VCAN, F13A1, LRP1, EHD2, STAB1, COL8A2
Column: zbc5404.nxml--Gene_name

Paper: PMC3037653
